Source: Rummagene, which extracts columns of genes from supplementary tables. Genes are given as human symbols even where the study used another organism, and not in the table's order.

Genes (13): COP1, DRC8, CALM3, FBXL13, DRC4, DRC2, DRC1, DRC10, DRC5, DRC11, DRC7, DRC9, DRC3
Column: 41586_2023_6140_MOESM1_ESM.pdf-3-Unnamed_1
Caption: axoneme, we reconstructed cryo-EM maps of DMTs from splayed axonemes (Methods and Supplementary Fig. **1**)  Supplementary Information

Genes (8): DRC3, CFAP263, DRC11, DRC8, FBXL13, DRC5, CFAP184, DRC7
Column: 41586_2023_6140_MOESM1_ESM.pdf-6-Unnamed_1
Caption: axoneme, we reconstructed cryo-EM maps of DMTs from splayed axonemes (Methods and Supplementary Fig. **1**)  Supplementary Information

Genes (25): DYDC2, SPA17, ZMYND12, CETN2, LRRC34, DYNLL1, CALM1, CFAP91, ACTA2, IQUB, CFAP251, RSPH4A, RSPH3, RSPH1, TTC29, CFAP61, DNAJB13, RSPH9, NME5, DNALI1, CYB5D1, PPIL6, MORN3, ROPN1L, RSPH14
Column: 41586_2023_6140_MOESM1_ESM.pdf-9-DNAH1_IDAd
Caption: axoneme, we reconstructed cryo-EM maps of DMTs from splayed axonemes (Methods and Supplementary Fig. **1**)  Supplementary Information

Genes (9): DNAH7, DNAH1, LRRC34, NME9, DNAH3, DNAH12, SPA17, DNAH6, MORN3
Column: 41586_2023_6140_MOESM1_ESM.pdf-10-Protein
Caption: axoneme, we reconstructed cryo-EM maps of DMTs from splayed axonemes (Methods and Supplementary Fig. **1**)  Supplementary Information

Paper: PMC10266980
